Gene lists read by software from the paper's tables and supplementary files (Rummagene). Names were converted to human gene symbols, whatever the organism studied; row order is not kept.

Genes (16): PNKP, MBD4, APEX2, TDG, LIG1, NEIL3, OGG1, NEIL1, NEIL2, MPG, MUTYH, NTHL1, LIG4, UNG, APEX1, FEN1
Column: fpls-10-01055.nxml--Unnamed_3
Caption: In addition to the BER factors discussed above, there are additional proteins ( **Table 2**)  Additional proteins involved in base excision repair in yeast, humans, and ArabidopsisReferencePCNAXRCC1PARP1PARP2PARP3

Genes (5): XRCC1, PARP2, PARP1, PARP3, PCNA
Column: fpls-10-01055.nxml--Unnamed_2

Paper: PMC6728418
